Paper: PMC10806268 (part 80 of 167)
Source: Rummagene, which extracts columns of genes from supplementary tables. Genes are given as human symbols even where the study used another organism, and not in the table's order.

Column: mmc5.xlsx-h_all_v2022_1_Hs_symbols-Unnamed_232
Genes (840): ABCA3, ABCB1, ABL1, ABR, ACACA, ACAT1, ACLY, ACP5, ACTBL2, ACVR1C, ADAM15, ADAM2, ADGRE2, ADH1A, ADIPOR1, ADM, ADRA2B, ADRA2C, AGAP5, AGER, AGTR1, AHSG, AHSP, AJM1, AKAP6, AKAP9, AKT2, ALB, ALDH1A2, ALDH6A1, AMH, ANGEL2, ANGPTL3, ANTKMT, ANXA1, ANXA7, APCDD1L, APEX1, APOA1, APOH, APP, AQP4, ARF1, ARF6, ARHGEF15, ARID1A, ARID2, ARMC8, ASAP3, ASB2, ASB9, ASNS, ASPHD1, ATAD5, ATG5, ATOX1, ATP1A1, ATP2A2, ATP2C1, ATR, ATRX, ATXN1, AVPR1A, B2M, B3GAT3, BAAT, BAIAP3, BANK1, BARD1, BBS1, BBS2, BCL11B, BEX4, BIN1, BLOC1S6, BMP15, BMP4, BSG, BTRC, C1RL, C5, C6orf89, C9orf72, CACHD1, CACNA1C, CACNA1S, CACNB2, CACNG7, CAD, CADM4, CALHM1, CAMK2B, CAMK2G, CAMK4, CAMLG, CASP2, CASP3, CAT, CATSPER3, CBARP, CBFB, CCAR2, CCL17, CCNB1, CCNE2, CCT5, CD1D, CD2, CD244, CD247, CD274, CD38, CD40LG, CD46, CDC23, CDC40, CDC42EP5, CDC50B, CDC6, CDH26, CDK2, CDKL5, CEACAM1, CELF6, CEMIP, CENPN, CENPS, CFAP126, CHCHD10, CHCHD2, CHMP1A, CHMP3, CHMP4C, CHRNA10, CIDEB, CKAP2, CLDN4, CLEC6A, CLEC7A, CLNS1A, CLTC, CLTRN, CNNM2, COL23A1, COL6A2, CORO1B, COX7A2, CPZ, CRKL, CROT, CRYAB, CSF2, CSNK1D, CSRP1, CST1, CTNNA1, CTNNB1, CTPS1, CTSH, CUL7, CUX1, CXCL13, CXCR2, CXCR6, CYLD, CYP26A1, CYP27B1, CYP2B6, CYP4Z1, CYRIB, DAB2, DACT1, DAGLA, DAPK3, DBI, DBNL, DCHS1, DCTN1, DDIT3, DDR2, DDX3X, DEDD2, DEFB104A, DEFB107A, DEFB129, DEUP1, DHCR7, DHX29, DIO2, DISP3, DKK1, DLG1, DLX1, DMPK, DMRT1, DMWD, DNAH11, DNAH12, DNAJC13, DNAJC15, DNM2, DOCK10, DPM3, DQX1, DSN1, DTNA, DUSP3, E2F3, E2F4, E2F8, EDF1, EDN1, EDNRA, EFHB, EGF, EGFR, EGR4, EHD2, EHHADH, EIF2AK3, EIF4EBP1, EOMES, EP300, EPB41, EPHA1, EPHB2, EPO, ERBIN, ERC2, ERCC6, EREG, ERI1, ERVW-1, ESR1, ETFRF1, ETHE1, ETV2, EVX1, EXOC1, EXOSC6, EXOSC7, F11R, F12, F2RL1, FABP9, FAH, FASLG, FBXL3, FBXO32, FCER1G, FEN1, FGF10, FGF2, FGF20, FGFBP1, FGFR1, FGFR2, FGFR3, FGFR4, FHOD3, FKBP1A, FLCN, FLRT3, FMR1, FN1, FOS, FOSL1, FOXA1, FOXG1, FOXJ1, FOXO3, FREM2, FUT3, FXYD4, FXYD7, FYN, FZD5, GABRA5, GABRE, GALNT12, GALR2, GAS2L2, GATA1, GATA5, GBA1, GCG, GCK, GDAP1, GDF15, GDNF, GEMIN5, GFI1, GHITM, GJA1, GJA3, GJA8, GLG1, GMPPB, GNB2, GNRHR, GNS, GOLGA6A, GPD1, GPIHBP1, GPT2, GRB2, GRB7, GRIA1, GRK1, GRM8, GRPEL2, GSK3B, GSKIP, GSTA1, GUCY2F, GUK1, GZMK, H1-1, H1-7, H2AC4, H2BC11, H2BC13, H3C15, H3C2, H4C3, H4C9, HAUS5, HCK, HDAC2, HERPUD1, HES1, HESX1, HLX, HMGB1, HNF1B, HNMT, HNRNPM, HOPX, HOXA13, HOXB1, HOXD13, HPGDS, HRAS, HRH1, HRH3, HSP90AA1, HSPA2, ID1, ID4, IDI2, IFI16, IGF1R, IGFBPL1, IL10, IL12A, IL12B, IL1B, IL23R, IL34, IL36A, IL4, IL6, ILKAP, INHBA, INPP4A, INPP5F, IPPK, IRAK2, IRF3, IRS2, ISL1, ITGA4, ITGAV, ITPKB, JAG1, JAK2, JAK3, KARS1, KAT2A, KCNB1, KCND1, KCNG1, KCNK3, KCNQ5, KCTD17, KDM1B, KDM3B, KIF22, KIFC3, KLF7, KLHDC10, KMT5A, KMT5C, KPNA1, KRT17, KRTAP9-4, L3MBTL1, LEF1, LIMCH1, LIME1, LIMK1, LIMK2, LMOD2, LPAR1, LPL, LRP2, LRP4, LSM14A, LTB, LTBP3, LUM, LYRM7, LZTS3, MACROH2A1, MAD2L1, MAML3, MAPK10, MAPK15, MAPK3, MAPK8, MAPK9, MAPRE1, MAPT, MARCO, MASTL, MBL2, MBOAT4, MBP, MCCC2, MCOLN3, MCRIP2, MDFIC, MEAF6, MED23, MED27, MEF2C, MEFV, METTL2A, MGAT4D, MICALL2, MKKS, MKRN1, MLH1, MLLT3, MLST8, MMP10, MMP14, MMP9, MNAT1, MPC1L, MPC2, MRPL21, MRPS28, MSH2, MSTN, MSX1, MT3, MT4, MTMR3, MTOR, MTRFR, MUC1, MVK, MXRA5, MYC, MYD88, MYF6, MYH6, MYO15A, MYO5A, MYOCD, MYOM2, MZB1, NAA80, NANP, NAV2, NCF2, NCK2, NCKAP1L, NCOA1, NDEL1, NDRG1, NDUFA12, NDUFB5, NEIL2, NEU1, NFKB1, NFKBIA, NGEF, NIFK, NIN, NIP7, NIPBL, NPTN, NPTX2, NRCAM, NRGN, NRXN3, NTRK1, NTRK2, NTSR1, NUBP1, NUP62, OC90, OOEP, OPN5, OPRK1, OPRM1, OR10H2, OR10T2, OR14J1, OR2A12, OR2AG1, OR2T1, OR51G2, OR51I1, OR52B6, OR5B17, OTOA, OTOG, OTX1, OXA1L, P2RX7, P4HTM, PAK6, PAN2, PANK2, PAQR3, PARP10, PARVA, PAWR, PCBD1, PCBP2, PCDHGC3, PDCD4, PDGFD, PDGFRB, PDIK1L, PDPK1, PGM5, PHACTR1, PHF10, PHF6, PHLDB1, PIAS1, PIDD1, PIGT, PKIB, PLA2G2A, PLA2G4A, PLA2G6, PLAUR, PLCB1, PLCG1, PLEKHF1, PLK1, PLPP3, PLSCR1, PNP, POLR3D, POMC, POTEF, POU4F2, PPARA, PPARD, PPIP5K2, PPP2R2D, PPP3CA, PPP3CC, PPP4R4, PRG2, PRKAA2, PRKACG, PRKAG2, PRKAR1B, PRKAR2A, PRKCB, PRKCD, PRKCE, PRKRIP1, PROCA1, PROX1, PRPF3, PRPS1L1, PSAP, PSMB3, PSMC1, PSMC2, PSMC4, PSPC1, PTCH1, PTGFR, PTK6, PTPN1, PTPRC, PTX3, PYCARD, RAB14, RAB15, RAB27A, RAB3A, RAB6A, RAB8B, RABGEF1, RAD17, RAD9B, RASAL1, RASAL2, RB1, RCHY1, RCN1, REXO2, RFPL1, RFT1, RFWD3, RGS4, RHBDD1, RHEB, RHOC, RIPOR2, RMDN2, RMDN3, RNASET2, RNF144B, RNF207, RNF217, RNF34, ROCK1, ROCK2, ROPN1B, ROR2, RP1, RPL15, RPL36, RPS28, RPTOR, RSAD2, RTF1, RXFP1, RXRG, RYK, RYR3, SARAF, SBNO2, SCARF1, SCN10A, SCN2A, SCNN1A, SCNN1B, SDCBP, SEC13, SEC61G, SEMA4A, SEMA5A, SEPTIN6, SERPINA12, SERPINA3, SERPINB10, SERPINB8, SERPINE1, SERPINF1, SERTAD1, SET, SETD2, SETD5, SH3GL1, SH3GL2, SH3RF2, SHB, SHC1, SHH, SIRT1, SIRT4, SKA2, SKIC8, SKP1, SLC10A1, SLC12A6, SLC16A4, SLC18A2, SLC1A1, SLC23A2, SLC25A12, SLC25A19, SLC25A31, SLC26A11, SLC27A1, SLC2A1, SLC2A7, SLC2A9, SLC34A1, SLC38A1, SLC4A7, SLC7A11, SLFN11, SLPI, SMARCA4, SMARCC2, SMARCE1, SMC1A, SMO, SMURF1, SMYD1, SNAP25, SNAPIN, SNORC, SNX9, SOCS3, SOD1, SORCS3, SOX1, SOX17, SOX18, SOX9, SP1, SPARC, SPART, SPAST, SPX, SREBF1, SRR, SRSF4, SRSF6, SRY, ST8SIA1, STAT3, STEAP2, STIL, STIM2, STING1, STK24, STRN4, STX4, STX5, STXBP4, STXBP5, SUFU, SUMO1, SUPT5H, SUPT7L, SUZ12, SYNE4, SYNPO2L, SYT14, SZT2, TAF12, TAF6, TAF9, TBC1D14, TBC1D25, TBX2, TBX20, TCOF1, TENT2, TERF2, TFAP2B, TFR2, TGFB1I1, TGM2, TGM7, THG1L, TLR7, TMC8, TMEM131L, TMEM138, TMSB4X, TNF, TNFRSF14, TNFRSF1B, TNFSF11, TNFSF14, TNIP2, TOGARAM1, TOR2A, TP53, TPBG, TREM2, TRIM33, TRIM39, TRIM64B, TRIP11, TRPA1, TRPM5, TSKU, TSLP, TSPY3, TUBA4B, TULP1, TUT4, TYK2, UBA52, UBASH3A, UBB, UBE2D4, UBE2L6, UBN1, UBXN2B, UCHL1, UPF3B, UQCRH, UQCRQ, USP28, USP50, UVRAG, VAMP2, VAMP3, VEGFA, VEGFD, VGF, VPS28, VPS53, VTN, VWC2, WDPCP, WNK1, WNT5A, WWTR1, XBP1, YBX2, YBX3, YES1, YIPF2, ZCCHC7, ZDHHC11B, ZDHHC2, ZDHHC22, ZFPM1, ZG16, ZNF146, ZNF296, ZNF385A, ZNF451, ZNF622, ZNF675, ZNF780B, ZNHIT6, ZNRF2, ZNRF3, ZP4, ZSWIM2

Column: mmc5.xlsx-h_all_v2022_1_Hs_symbols-Unnamed_233
Genes (835): A2M, AANAT, ABCB4, ABI3, ABI3BP, ABL1, ACADVL, ACE, ACER2, ACOT11, ACP4, ACTA2, ACTB, ACTN2, ACTR6, ADGRB2, ADGRE2, ADGRG1, ADGRL2, ADORA2A, ADRA1D, ADRA2C, ADTRP, AFF2, AGER, AGRP, AGTR1, AHSG, AKAP4, AKAP5, AKT1, ALDOC, ALG6, ALMS1, ALOX12, ALOX15, ALS2, AMBRA1, ANAPC15, ANG, ANGEL2, ANGPT4, ANGPTL3, ANKRD17, ANXA11, ANXA3, ANXA6, AP2A2, APOBEC3A, APP, APRT, AQP1, ARB2A, ARF6, ARHGAP28, ARHGEF4, ARL4C, ARRB2, ASB1, ASPH, ATF4, ATG9A, ATP13A3, ATP2A3, ATP2B4, ATP8A2, ATP8B4, AUH, AURKA, AURKC, AVPR1B, AXL, BAZ1B, BCL2, BCL3, BDNF, BICD1, BIRC6, BMI1, BMP2K, BMP4, BMPR1B, BMPR2, BPGM, BPIFA1, BRAT1, BRCA2, BRD7, BRS3, BRSK1, BTAF1, BUB1, CAB39, CACNA1C, CACNA1D, CACNA1S, CALB1, CALM3, CAMK2D, CAPN3, CARD11, CASP1, CASP3, CAT, CAV1, CAV2, CBARP, CBFB, CCDC136, CCDC154, CCDC22, CCDC91, CCL11, CCL18, CCN4, CCNE2, CCNYL1, CCR8, CD1E, CD36, CD44, CD59, CD74, CD8A, CDC20B, CDK5RAP2, CDY2B, CELF5, CENPT, CEP135, CER1, CFAP141, CFAP184, CFAP263, CHD5, CHFR, CHMP1A, CHMP4A, CHMP7, CHP2, CHST11, CISD1, CKAP5, CLASP2, CLDN19, CLDN3, CLN8, CLTC, CNOT1, CNOT10, COA3, COG7, COL6A3, COLGALT1, CORO1B, COX7A2L, CRTAM, CSNK1A1, CSNK1E, CSNK2A1, CSRP2, CST1, CST11, CTSK, CTTN, CUL2, CUL7, CXADR, CXCL1, CXCL10, CXCL14, CXCR4, CYB5A, CYCS, CYLD, CYP26B1, CYP2C19, CYRIA, DAB1, DAB2, DACH1, DAOA, DBP, DCAF12, DCC, DDB1, DDIT3, DDR2, DDX3X, DDX41, DDX42, DDX6, DDX60, DEDD2, DEFB108B, DERL2, DGAT1, DHODH, DHPS, DIO3, DLAT, DLG3, DLX2, DNA2, DNAAF11, DNAJB9, DNM2, DPM3, DRP2, DTNB, DVL1, DYNC1H1, DYNC2LI1, DYRK3, E2F5, EBNA1BP2, EDN1, EDN3, EDNRB, EEF2K, EGFR, EHBP1L1, EHMT2, EIF2AK4, EIF2S1, EIF4EBP2, ELOC, ELOVL5, EPB41L2, EPHA1, EPHA4, EPPK1, ERBB2, ERCC6L2, ERF, ERFE, ETFA, ETS1, EVL, EXT1, F11R, F2RL3, F5, FAM20C, FARSA, FASN, FBP2, FBXO2, FBXO31, FBXO40, FBXW11, FCGR2B, FGF13, FGF19, FGFR1, FGFR2, FGR, FHIT, FLNA, FMN2, FMO2, FN1, FOSB, FOXB1, FOXC2, FOXF1, FOXK1, FOXP3, FPR1, FTL, FXYD6, GABRA5, GABRA6, GABRG1, GAP43, GATA1, GBA1, GBA2, GBF1, GBGT1, GBP1, GCGR, GEN1, GFAP, GHR, GJA1, GJA4, GLB1, GLI3, GLP1R, GMPS, GNA11, GNB4, GNG12, GNL3L, GOT1, GPC2, GPC3, GRB10, GRHL2, GRIA4, GRIK3, GRIK5, GRK7, GRM7, GSTA2, GSTP1, GZMM, H2AC14, H2AX, H2BC10, H3C3, H4C8, HCN3, HCRT, HEXA, HID1, HIVEP3, HMGB1, HMGB2, HMGCL, HNF4A, HOOK1, HOXB2, HOXB3, HPN, HSD11B1, HSD11B2, HTR1A, HTR2B, HTRA2, ID2, ID3, IDH1, IFRD1, IGF2, IL10, IL12A, IL12B, IL12RB1, IL15, IL1A, IL20RB, IL27, IL2RA, IL3, IL33R, IL4R, INHBB, INO80, INPP5D, INPP5K, INSL5, INTS10, IRF4, IRF7, IRGM, IRS2, ITCH, ITGA2, ITGA3, ITGA5, ITGAX, JAG2, JAGN1, JPH3, KANK1, KCNA5, KCNC1, KCND2, KCNH1, KCNH2, KCNK17, KCNMA1, KDR, KHDC3L, KHSRP, KIF11, KIF25, KIR2DL4, KL, KLB, KLRC2, KLRK1, KMT2A, KNG1, KPNB1, KRTAP4-1, L3MBTL3, LAMA3, LAMA4, LATS2, LDLRAD4, LEF1, LGMN, LIMK2, LIN28B, LLGL2, LMOD1, LMOD2, LNPK, LRP1, LRRC26, LRRK2, LTBR, LXN, MACROH2A1, MAD2L1BP, MAP1S, MAP2K5, MAP2K7, MAP3K13, MAP4K1, MAPK1, MAPK14, MAPK9, MARCHF7, MARK4, MAST2, MATN1, MBOAT4, MBTPS2, MCCC2, MCF2, MCUB, MDK, MED1, MED12, MED17, MED7, MEGF8, MEIOSIN, MET, METTL3, MICU2, MIDN, MKRN2, MLH1, MMP11, MON1B, MPDZ, MPG, MPO, MPV17, MPV17L, MRPS25, MSRB3, MTF1, MTMR2, MTOR, MTR, MUL1, MUSTN1, MVB12A, MYC, MYH3, MYH7, MYLIP, MYO1B, MYO1C, MYO3B, MYOC, MYOZ3, NABP1, NAIP, NCAN, NCBP1, NCF1, NCK2, NCR1, NDOR1, NDUFAB1, NDUFB11, NDUFB6, NEDD1, NEK10, NEUROD1, NFE2, NFE2L1, NFKBID, NFKBIL1, NFRKB, NFXL1, NGB, NINJ1, NKD2, NKG7, NKX2-5, NME7, NMI, NOL3, NOX1, NPY5R, NR1D1, NR1H2, NR3C1, NRARP, NRG1, NRP2, NRXN1, NSMCE4A, NSMF, NSUN3, NTRK1, NTRK3, NUMA1, NUP188, NUSAP1, NXN, OBP2B, OBSL1, OCRL, OGG1, OPRM1, OR2A1, OR2AT4, OR2J2, OR51I2, OR52A5, OR5AR1, OR5B21, OR6P1, ORC1, OSBP, OTOP3, OXCT1, OXR1, OXSR1, PAPSS1, PATL1, PAXIP1, PBRM1, PCCB, PCDH15, PCDH8, PCDHB5, PCID2, PCM1, PCMTD2, PCSK1, PDCD1LG2, PDE3B, PDGFA, PDGFRB, PDPK1, PER1, PEX1, PEX14, PF4, PHYHD1, PIGQ, PIK3R6, PILRB, PIM1, PIM3, PIN4, PIP4K2C, PKD2L2, PLA2G4A, PLA2G4F, PLCG1, PLCG2, PLD6, PLEK2, PLRG1, PNPT1, POLR2M, POLR3D, PON1, POU3F1, POU5F1, PPARG, PPARGC1B, PPIA, PPP1R35, PPP1R3G, PPP2CA, PPP3CA, PPP3CB, PPP3R1, PRAME, PRAMEF6, PRDX1, PRKAG1, PRKAR1A, PRKD1, PRKD2, PRKDC, PRKN, PRMT2, PRPS1, PSEN1, PSMB11, PSMC2, PSMC5, PSPH, PTCH1, PTEN, PTGR2, PTK2B, PTPN22, PTPN3, PTPN6, PTPRC, RAB11A, RAB13, RAB27B, RAB3B, RAB3GAP1, RAB5A, RAB9B, RALBP1, RARRES2, RBBP7, RBKS, RBM10, RCN2, RD3, RDX, RELN, RETN, RFX6, RGS5, RHAG, RHBDF2, RHOQ, RHOU, RND3, RNF123, RNF183, RNF187, RNF34, RNF44, RPE65, RPL6, RPS12, RPS27, RPS3, RPS6KA2, RUNX1T1, S100A8, S1PR4, SACK1D, SAP18, SASH1, SCAF11, SCNN1A, SCNN1B, SCNN1D, SCNN1G, SEC11A, SEC13, SEM1, SEMA6A, SEPTIN2, SERPINB2, SERPINB9, SERPINI1, SETD3, SF3B5, SFTPB, SGPL1, SGPP1, SH3GL2, SHISA6, SIK1, SINHCAF, SIPA1L2, SIRPA, SIX1, SIX4, SLAMF1, SLC10A2, SLC12A5, SLC16A3, SLC19A1, SLC1A2, SLC22A5, SLC24A1, SLC25A10, SLC25A16, SLC25A52, SLC27A1, SLC2A10, SLC3A1, SLC46A2, SLC4A1, SLC4A9, SLC71A1, SLC9C2, SLX4, SMARCB1, SMARCD1, SMO, SMPDL3B, SNAP29, SNCA, SNX10, SNX33, SNX9, SOD1, SOD2, SORBS2, SOX10, SOX11, SOX2, SOX8, SP1, SP3, SPAG9, SPC25, SRI, SRP72, SRSF7, SST, STAM, STAT1, STAT5B, STAT6, STING1, STK3, STK36, STOML1, STRC, STXBP5, SURF4, SUZ12, SYF2, SYNE1, SYT17, TAF11, TBC1D15, TBC1D3, TBX15, TCF23, TCF7L2, TEFM, TET2, TFAP2B, TGFB1, TGFB2, TGM2, THBS4, TIAM1, TIAM2, TIMP1, TLR8, TLR9, TMBIM1, TMBIM6, TMC8, TMEM63B, TNFAIP1, TNFRSF11A, TNFRSF18, TNIK, TNXB, TOR1AIP2, TPH1, TRAPPC9, TRH, TRIM21, TRIM34, TRIM49C, TRIM52, TRIT1, TRMT61B, TRPM7, TRPV3, TSC1, TSLIG1, TSLIG3A, TSPY4, TUB, TUFM, TULP1, TULP3, TUT4, TWIST1, TYRO3, UBASH3B, UBC, UBE2B, UBE2E2, UBE2Q2, UBL4A, UBR1, UBR5, UCN, UMOD, UPF3A, UPP2, UQCRC1, UQCRQ, USP14, UTP23, VAMP2, VAMP4, VAMP7, VASH1, VCP, VEGFA, VEGFC, VIL1, VMP1, VPS72, VTI1A, WASL, WDPCP, WDR7, WDR77, WFDC3, WNT1, WNT4, WWC1, XK, XKR7, XRCC2, YTHDF2, YWHAG, ZBED3, ZBTB38, ZBTB46, ZBTB7A, ZC3H12D, ZC3H3, ZC4H2, ZFHX3, ZFPM2, ZNF207, ZNF366, ZNF48, ZNF676, ZP3, ZW10

Column: mmc5.xlsx-h_all_v2022_1_Hs_symbols-Unnamed_234
Genes (817): ABAT, ABCD3, ABHD12, ABL1, ABR, ABRAXAS2, ACE, ACOD1, ACSM3, ACVR1B, ADAM9, ADGRL3, ADIPOQ, ADK, ADNP, ADORA2A, ADORA2B, ADRA2A, AGTR2, AHCYL1, AIM2, AKAP14, AKR1C1, ALCAM, ALDOA, ALOX5, ALPP, AMBRA1, ANGPTL8, ANKRD1, ANKRD53, ANO6, ANXA7, APCS, APOBEC3F, APPL2, ARHGAP35, ARHGEF11, ARHGEF2, ARL8B, ARPC1B, ARPC5L, ARRB1, ASAH2, ASB4, ASIC4, ASPH, ATF5, ATF6B, ATG10, ATN1, ATP5F1B, ATP6V1A, ATP6V1B1, ATRNL1, AURKC, BAK1, BARD1, BARHL2, BAX, BCHE, BCL11B, BCL2, BCL7A, BGLAP, BLOC1S6, BMP1, BMPR2, BNC1, BNIP3, BPNT2, BRSK2, BUB1B, BUB3, C1GALT1, C1orf146, C2CD2L, CAB39, CACNA1H, CACNA2D1, CADPS2, CALB2, CAMK1D, CAMK2D, CAMK2G, CAPRIN2, CARMIL1, CASC3, CASP8, CASQ1, CASR, CAV3, CBLL1, CBY1, CCL19, CCN1, CCN2, CCNL2, CCNQ, CCT6A, CCT8L2, CD274, CD276, CD8B, CDC20, CDH1, CDK5R1, CDK5RAP2, CFAP206, CHMP4A, CHORDC1, CIMIP2B, CKAP4, CLDN18, CLOCK, CLRN1, CLSTN1, CNOT9, COASY, COL6A5, COLEC11, COLQ, COPRS, COQ3, CORO1C, CRACD, CSNK1G2, CSNK2A2, CSPG4, CST2, CTCFL, CTNNB1, CTSH, CTSL, CTSS, CTTN, CX3CR1, CXCL12, CYB5R3, CYFIP1, CYP2C8, CYP2W1, CYP7B1, DAAM1, DAB2, DAB2IP, DAG1, DCAF13, DCC, DCP1B, DCPS, DDOST, DDT, DDX39B, DDX3X, DDX5, DDX56, DEFB110, DENND3, DERL1, DFFA, DHRS13, DHX8, DIABLO, DISC1, DKK1, DLG1, DLG4, DLX3, DMRT1, DMTN, DNAJC27, DNM2, DOCK6, DPEP1, DRD1, DSCAML1, DSE, DVL1, DYNAP, DYNC1H1, E2F6, ECHDC3, EDN2, EDNRA, EFNA5, EGR1, EGR2, EHD2, EIF4G1, ELF1, ENO1, ENPP3, EPCAM, EPHB1, EPHB2, EPO, EPPIN, ERAP1, ERBB3, ERFE, ERG, ESPL1, ETFB, ETS1, ETV2, ETV6, EVL, EYA1, F8, FABP9, FAM161A, FAM186B, FASN, FAT1, FAU, FBLIM1, FBXL6, FBXW7, FEN1, FGF1, FGF21, FGFR3, FGFR4, FHL5, FMO5, FNIP1, FOXG1, FOXL2, FOXO1, FOXP1, FPGT, FUS, FXYD5, GAA, GABRB1, GABRB2, GABRG2, GALR2, GARIN1A, GAS2L2, GATA2, GATA3, GCDH, GCK, GDF3, GDF6, GFI1, GGA3, GGNBP2, GHR, GHRL, GIGYF2, GJA5, GK, GLRB, GLUL, GLYR1, GMPPB, GNA12, GNG13, GPC1, GPD1, GPSM2, GRB14, GRIN1, GRM1, GRN, GSC, GSR, GSTM3, GSTP1, GTF2F2, H2AC1, H2AC18, H2BC15, H2BC3, H4C1, H4C2, HABP2, HAPLN2, HDAC1, HEBP2, HEXB, HEY2, HGF, HGS, HMGA2, HMGB2, HMGCR, HOXB3, HPGD, HS3ST5, HSD17B1, HSF1, HSP90AA1, HSP90AB1, HTD2, HTR1B, HTR2A, HTT, HYAL1, ID3, IDH2, IDO1, IFI16, IFNG, IFT25, IFT52, IGF1, IGHMBP2, IKBKG, IL12B, IL18, IL1R2, IL2, IL20RB, IL21R, IL23A, IL36G, IL4, IL6, IMPDH1, INAVA, INHBA, INPP5K, INPPL1, INS, INSR, IRF2BP2, IRF7, ITGA3, ITGA7, ITGB1, ITGB3, ITPR1, JAK1, JAK2, JMY, KANK1, KAT2B, KAT5, KBTBD13, KCNB1, KCNC2, KCND3, KCNH7, KCNJ2, KCNK13, KCNMB1, KCNQ1, KDM2A, KIAA0319, KIFC1, KIT, KITLG, KLRC2, KNSTRN, KPNA3, KRAS, KRTAP15-1, KRTAP4-5, LAMA5, LARGE1, LCP2, LEPROT, LGALS7B, LGMN, LHCGR, LHFPL5, LIMA1, LIMS2, LLGL1, LPAR5, LRP6, LTBP1, LTO1, LYAR, MAGT1, MAP10, MAP1LC3A, MAP1LC3B, MAP1LC3C, MAP3K7, MAPK13, MAPK14, MAPK3, MAPK8, MARVELD3, MAT1A, MATN2, MCAT, MCMBP, MCOLN2, MDK, MED26, MED31, MEGF10, MFHAS1, MFSD2A, MGAT4D, MGMT, MGST1, MICOS10, MICOS13, MKKS, MLLT3, MMD2, MMP12, MMRN1, MMS22L, MOV10, MPV17, MRE11, MRPL14, MRPS14, MRPS22, MSN, MSR1, MSRA, MSTN, MT3, MTA1, MTHFD1L, MTMR12, MYB, MYH4, MYH8, MYH9, MYO18B, MYOD1, MYOM1, MYOZ2, NANOS1, NASP, NCF1, NCK1, NCKAP1L, NDEL1, NDN, NDNF, NDUFB7, NDUFC2, NEFL, NEK7, NETO2, NFATC2, NFE2L2, NFKBID, NGDN, NHERF4, NIFK, NIPAL4, NKG7, NLK, NLRC3, NLRX1, NOP16, NOS1AP, NOS3, NOTCH4, NOTUM, NPC1, NRGN, NRP1, NSUN4, NTN1, NTRK2, NUBP1, NUCLEOLIN, NUDT19, OAT, OBP2A, OCRL, OLIG3, OMD, ONECUT1, ONECUT2, OPHN1, OPRK1, OPRM1, OR10A2, OR1A1, OR1J1, OR2AE1, OR2H1, OR52D1, OR5A2, OR9Q1, OSM, OVOL1, P2RX1, P2RY12, PABPC4, PAGE4, PAK1, PAPSS2, PARP1, PAX2, PDCD4, PDE3A, PDGFA, PDK2, PEX6, PFDN5, PGF, PGR, PHB1, PI4K2B, PIK3R4, PIM1, PITX1, PKD2, PKD2L1, PLA2G3, PLA2G5, PLCG2, PLCXD1, PLEC, PLPP3, PMEL, PML, PNLDC1, POGZ, POLR1B, POU3F2, PPM1E, PPM1L, PPP1R15A, PPP1R16A, PPP2R1A, PPP3CA, PPY, PRKAA1, PRKAR1B, PRKAR2A, PRKCA, PRKCD, PRKCE, PRKD1, PRNP, PRPS2, PRSS58, PSEN1, PSEN2, PSMA2, PSMC3, PSMC6, PTGDS, PTGER4, PTH1R, PTPN1, PTPN11, PTPN23, PTPN3, PTPN4, PTPRC, QTMAN, RAB13, RAB27A, RAB8A, RAB8B, RABGEF1, RAC2, RAD18, RANBP3, RAP1GDS1, RASGRP3, RB1CC1, RBFOX2, RCC2, RDH5, RECK, RELA, RELN, RETREG1, RGN, RHBDD3, RHOA, RHOG, RIC8A, RIPK2, RMI2, RNASE13, RNF111, RNF135, RNF25, RPL13A, RPL28, RPL7, RPL7A, RPS6KA1, RPUSD4, RREB1, RRH, RRP36, RSAD2, RSPO1, RTCB, RTN4R, RUNX1, RUSC1, S100A10, S100A9, SCNN1B, SCNN1D, SCNN1G, SCRIB, SDCBP, SDHAF2, SDK1, SEC13, SEC24A, SEC24D, SEC31B, SEMA7A, SEPTIN6, SERPINB10, SERPINB13, SETBP1, SFPQ, SFSWAP, SFTPC, SGMS1, SGO1, SH3GL3, SHC2, SHH, SHTN1, SIK3, SIN3B, SIPA1, SIRPG, SIRT2, SIRT6, SKI, SLC11A1, SLC11A2, SLC16A1, SLC16A11, SLC25A1, SLC25A10, SLC25A18, SLC25A19, SLC25A22, SLC25A5, SLC25A51, SLC26A5, SLC2A10, SLC30A1, SLC36A2, SLC39A8, SLC3A2, SLC41A3, SLC4A1, SLC4A9, SLC6A5, SLC7A5, SLFN13, SLFN14, SLIT2, SMAD6, SMARCA5, SMARCC1, SMARCD2, SMC3, SMCR8, SMG7, SMPD1, SNAI1, SNAI2, SNCA, SNX27, SNX6, SNX7, SOCS1, SOCS3, SOD3, SOS1, SOX11, SOX18, SOX4, SP100, SP3, SPECC1L, SPI1, SPRED2, SPSB1, SPTBN5, SQSTM1, SRC, SRPK3, SRSF5, SSH1, STAP1, STAT3, STAT5B, STAU2, STING1, STK10, STK3, STK4, STMN1, STRA6, STRN3, STX16, STX4, STXBP5, STYXL2, SUN1, SUN3, SUV39H1, SYCP1, SYF2, SYT3, SYVN1, TAB2, TACR2, TARDBP, TBC1D26, TBC1D3H, TBX3, TCF7L2, TCP1, TDRD9, TERF2, TESC, TET2, TFAP2B, TFAP2D, TFB2M, TFDP3, TGFB2, TGFB3, THY1, TIMP2, TLR4, TLR8, TMC4, TMEM14C, TMEM38A, TMEM38B, TMEM9, TNF, TNFAIP1, TNFRSF11A, TNFRSF1A, TNFSF18, TNFSF4, TNNI3K, TOMM20, TP53BP1, TRAK2, TRAPPC4, TREM1, TREM2, TRIM24, TRIM72, TRIP12, TRPC1, TRPV1, TSC2, TSPAN13, TSPY2, TSPY8, TSSK4, TUBA1B, TUBAL3, TUBB2B, TUBB3, TUBGCP6, TULP3, TWF1, TXNDC17, TXNDC8, TYW2, UBB, UBOX5, UBR2, UBR4, UBR5, UBXN1, UFL1, UNC80, USH2A, USP25, USP33, UVRAG, VAMP2, VAMP3, VAX2, VCL, VCP, VEGFA, VEGFB, VEGFD, VILL, VIRMA, VPS4A, VTN, VWC2L, WAS, WDR55, WEE1, WNT16, WNT2, WNT3A, YY1, ZCCHC13, ZDHHC16, ZDHHC20, ZNF100, ZNF595, ZNF836, ZNF846, ZSCAN21, ZYX

Column: mmc5.xlsx-h_all_v2022_1_Hs_symbols-Unnamed_235
Genes (817): AAR2, ABAT, ABCC5, ABHD17B, ABI3, ACAD8, ACE2, ACHE, ACSBG1, ACSL6, ACTR5, ADAM2, ADAM9, ADNP, ADRA1A, ADRA2A, AGER, AK3, AKT3, ALDH1A2, ALG9, ALX4, AMBRA1, AMOTL2, ANGEL2, ANKFY1, ANLN, ANXA11, AP1S1, APOC2, APOE, APPL1, AQP1, AQP4, AQP8, ARG1, ARHGAP1, ARHGAP19, ARHGAP21, ARHGAP4, ARID4A, ARID4B, ARMCX2, ARPP19, ARRB2, ASB14, ASB2, ASIC2, ASPH, ATF6, ATG5, ATM, ATOX1, ATP2B1, AURKB, AXIN2, AXL, B2M, BABAM1, BAG6, BAIAP2L2, BAX, BCAS2, BCL9L, BCR, BECN2, BGN, BIRC7, BLOC1S3, BMP2, BNIP3, BNIP3L, BOK, BOLL, BRCC3, BSG, BTC, BTNL2, BUB1, BUB3, BZW2, CACNA1S, CACNB2, CACNB4, CACNG5, CALCA, CALM1, CAMK2G, CAMK2N2, CARTPT, CASP7, CASQ2, CASR, CAV2, CAV3, CBLC, CCDC136, CCL1, CCL20, CCL28, CCR1, CCR2, CCT3, CCT5, CD19, CD300LF, CD40LG, CD44, CD55, CD86, CDC20, CDK5R1, CDK5RAP2, CDT1, CENPW, CFAP20, CFAP45, CFH, CH25H, CHIA, CHMP4C, CHMP5, CHRNA9, CHST11, CKAP4, CLDN15, CLDN19, CLDN4, CLDND1, CLRN1, CMYA5, CNOT7, CNOT8, COL3A1, COL5A1, COL6A6, COP1, COPA, COPG1, CPM, CPT1A, CREB3L3, CREBRF, CRY1, CSE1L, CSNK1G3, CST3, CST4, CTDP1, CTDSPL2, CTNNBIP1, CTPS1, CTSG, CTSV, CUX1, CWC15, CX3CL1, CYB5R5, CYBA, CYFIP1, CYP2A6, CYP2C9, DACT1, DAD1, DAG1, DAND5, DAPK2, DAPL1, DCP1B, DCTN2, DCUN1D3, DDB1, DDO, DDX21, DEFB112, DENND1A, DHFR, DHRS13, DHX16, DHX9, DIP2B, DISC1, DLX5, DMAC2L, DMD, DMPK, DNAAF4, DNAAF6, DNAI1, DNAJC1, DNM2, DNMT1, DNPEP, DPP4, DRD2, DSC1, DTX3L, DUOXA1, DUSP6, DUSP9, DYNC1LI1, DYNLT1, E2F1, ECPAS, EDN3, EDNRB, EFHB, EFNB2, EGR3, EID2, EIF2S3, EIF3F, EIF4EBP1, EIF4G2, ELP6, EMC6, ENAH, ENDOU, EPHA1, EPHB1, EPHB2, EPN2, EPO, ERBB4, ERO1A, ESR1, ETFDH, ETS2, EXO1, F13A1, F2, F2R, F3, FAM111A, FAM120B, FBXL14, FBXL5, FCN3, FECH, FGF1, FGF2, FGF21, FGFR2, FGR, FKBP10, FKBP6, FLCN, FLNA, FLNC, FN3K, FOXA3, FOXF1, FOXF2, FOXL2, FOXP3, FREM3, FSCN1, FXN, FXYD4, FYCO1, GABRB2, GABRG3, GABRR3, GALNT14, GARIN2, GATA1, GATA3, GATA6, GBP1, GCNT3, GDF9, GDI1, GEMIN5, GHRL, GIT1, GLI1, GLYCTK, GMNN, GNA15, GNG11, GOLGA4, GPBAR1, GPC5, GPD1, GPER1, GPLD1, GPR156, GPR161, GPR174, GPR183, GPRC6A, GPX6, GRHL1, GRIK4, GRM2, GSK3B, GUCY2D, H2AB2, H2AC19, H2AJ, H2AX, H4C2, H4C5, HAND2, HAUS6, HAVCR1, HAVCR2, HCN1, HDAC1, HDAC7, HEG1, HGF, HLA-G, HLF, HMGCS1, HNRNPC, HOOK1, HOXB4, HPSE2, HPX, HRG, HSD17B3, HSP90AB1, HSPA1A, HSPA9, HTR2A, HTR5A, HYPK, ID2, ID4, IDE, IDH3A, IFI27, IK, IKBKB, IL12RB1, IL15, IL1R1, IL1RN, IL2, IL21, IL23A, IL4, IL5, IL6ST, INHBA, INHBB, INSL3, INSR, INTS3, IRS1, IRX3, ISCU, ITFG2, ITGA5, ITGA6, ITGA9, ITGB3, ITK, ITPKA, ITSN2, IZUMO1, JAK3, JARID2, JCAD, KAT2A, KAT2B, KAT8, KBTBD8, KCNC3, KCNE1, KCNH2, KCNJ10, KCNJ11, KCNK12, KDM1A, KDR, KEAP1, KGD4, KIF18A, KIF25, KIRREL3, KLF9, KNTC1, KPNA4, KRT1, KRT23, KRT25, KRTAP4-3, LAMP1, LAMP3, LAMTOR4, LAS1L, LECT2, LEFTY2, LGI1, LHFPL5, LILRA5, LIMD1, LIMS1, LIPG, LMNA, LMNTD2, LMTK2, LRFN4, LTK, LYN, LZTS2, MACF1, MACO1, MAEL, MAGEL2, MAK16, MAP1LC3C, MAPK1, MAPK3, MAPK8, MATN3, MAX, MBLAC2, MBOAT7, MBTPS1, MCEMP1, MCU, MECP2, MED20, MED27, MEGF11, MEX3D, MFHAS1, MFNG, MIB1, MIF, MKKS, MMP13, MMP2, MPEG1, MRE11, MRPS26, MSH3, MST1R, MSX1, MT-ATP6, MTMR6, MTOR, MUC21, MYBL1, MYH11, MYH6, MYLK2, MYOG, MYOT, NAPB, NBEA, NBN, NCAPD3, NCBP1, NCKAP1L, NCOA7, NCSTN, NDFIP1, NDRG2, NDUFAF7, NDUFB8, NDUFS3, NDUFS7, NETO1, NF1, NFATC1, NFE2L2, NHLRC2, NONO, NOTCH1, NPLOC4, NPTN, NR0B2, NR1H4, NRG1, NSD2, NSMCE1, NSMF, NTF3, NTRK3, NUMB, OCRL, ODF2L, OOEP, OPA1, OPRM1, OR1A2, OR1B1, OR1L3, OR51E2, OR52H1, OR5A1, OR6C2, OR9Q2, OTOF, OXCT1, OXT, P2RX3, PAFAH1B1, PAK5, PANK3, PAPSS1, PARP4, PAX5, PCID2, PCSK9, PCYT1B, PDE1B, PDE9A, PDGFB, PDHX, PDK4, PDLIM7, PEA15, PENK, PER1, PEX11A, PEX7, PFN1, PGA5, PGK1, PHAF1, PHC1, PHF1, PHF10, PHF2, PHF8, PI4K2A, PID1, PIF1, PIGQ, PIK3CG, PIK3R3, PIP4K2C, PIP5K1C, PITX2, PKD1, PKD1L1, PKD2, PKD2L1, PKHD1, PLA2G4A, PLAAT2, PLCB2, PLD2, PLEKHA1, PLG, PLIN5, PNPLA8, POLA2, POLB, POLE, POLH, POLR1A, POMT2, PORCN, POU4F3, PPARA, PPARD, PPM1F, PPP1CA, PPP1R16B, PPP2R3C, PPP2R5B, PPP3R1, PPP5C, PPT1, PREX1, PRKAA1, PRKAA2, PRKAR2B, PRKCZ, PRODH, PROX1, PRPS1L1, PRPSAP1, PSEN1, PSMA5, PSMC4, PSMD1, PTGS2, PTPN20, PTPN6, PTPRC, PTPRD, PTPRJ, PUDP, PURA, RAB23, RAB26, RAB27B, RAB9A, RAC1, RALA, RAN, RAP1A, RAPGEF1, RASGRF1, RASIP1, RASL12, REG1A, REG3A, REST, RGPD8, RHOBTB1, RICTOR, RINT1, RIOK2, RMDN3, RNASE9, RNF169, RNF217, RNF5, RNFT1, ROM1, ROMO1, RPL15, RPS6KA2, RRAS2, RSPH1, RXFP4, S100A10, SAC3D1, SAMD1, SAMD4A, SAP130, SASH3, SATB2, SBF2, SCAP, SCIMP, SCNN1D, SCNN1G, SDC1, SDC4, SDHAF4, SELENOK, SEM1, SEMA3F, SERPINI1, SERPINI2, SFN, SFTPA1, SFTPD, SGK1, SH3D19, SH3PXD2A, SHANK1, SHB, SIGLEC1, SIPA1L1, SIRT1, SIRT2, SIX4, SLAMF1, SLC11A2, SLC18A1, SLC25A2, SLC25A3, SLC25A33, SLC25A52, SLC25A6, SLC26A4, SLC28A2, SLC28A3, SLC2A1, SLC35C1, SLC36A1, SLC38A1, SLC38A9, SLC4A11, SLC5A3, SLC6A1, SLC8B1, SLC9A9, SLC9D1, SLCO2A1, SLFN12, SLX4, SMAD4, SMAD7, SMARCA5, SMARCAD1, SMARCC2, SMARCD3, SMC3, SMR3A, SMURF2, SNIP1, SNX33, SOAT1, SOCS1, SOS1, SOS2, SOSTDC1, SPARC, SPHK1, SPI1, SPINK13, SPTSSB, SRC, SRGAP2, SRMS, SRSF1, SRSF3, SRSF9, SSH2, SSTR2, STK11, STK38L, STK39, STK4, STOX1, STRADA, STX10, STX3, STXBP1, STXBP4, SULT4A1, TAB3, TACR1, TAFAZZIN, TAPT1, TAS2R60, TAX1BP3, TBC1D1, TCAF1, TCF3, TCP1, TDRD9, TECPR1, TENM2, TENT4B, TERB2, TERF1, TET3, TEX14, TFPT, TFR2, TGFB3, THAP5, TICAM1, TICAM2, TIMP3, TMC8, TMCO1, TMED10, TMEM116, TMPRSS6, TNFRSF10A, TNFRSF1A, TNKS, TNN, TNNI3, TNPO3, TOP2A, TOR1A, TP53, TRA2B, TRIM5, TRIM63, TRIM75, TRIO, TRIP10, TRMT112, TRPC3, TRPM4, TTC5, TUBB8, TUT4, TYRO3, TYSND1, UBC, UBE2Q1, UBE4A, UBXN2A, UBXN7, UBXN8, UCHL1, UFD1, ULK2, UMODL1, USP11, USP50, VAMP3, VAMP7, VASH1, VAV1, VCP, VEGFA, VEGFC, VN1R2, WBP2, WFDC10B, WIZ, WNT1, WNT3, WNT5B, WWTR1, XRN2, XXYLT1, YES1, YTHDC1, YTHDF2, YTHDF3, ZFP36L1, ZNF106, ZNF280B, ZNF423, ZNF540, ZNF585A, ZNF600, ZP1, ZW10
